Paper: PMC4081098
Gene lists read by software from the paper's tables and supplementary files (Rummagene). Names were converted to human gene symbols, whatever the organism studied; row order is not kept.

Column: supp_gku498_nar-02440-y-2013-File009.xlsx-Supp_Table_6-Supplementary_Table_6_List_of_Ephrin_ligands_and_EPH_receptors_identified_by_either_the_LIMMA_or_Correlation_analysis
Caption: SUPPLEMENTARY DATA
Genes (15): EFHB EFNB2 EFNB3 EPHA2 EPHA4 EPHA5 EPHA6 EPHA7 EPHA8 EPHB1 EPHB2 EPHB3 EPHB6 EPHX1 EPHX4

Column: supp_gku498_nar-02440-y-2013-File009.xlsx-Supp_Table_7-Unnamed_1
Caption: SUPPLEMENTARY DATA
Genes (20): CAPRIN1 CRYAA DDX3Y DPYSL3 EFNB3 EPHA4 EPHB3 GAD1 GAP43 GPM6A KIF5A LAMP1 LPP MEIS2 RND1 SPTBN4 SRP19 SYP TANC1 TRIM71
